Paper: PMC12686117 (part 1 of 2)
Gene lists read by software from the paper's tables and supplementary files (Rummagene). Names were converted to human gene symbols, whatever the organism studied; row order is not kept.

Column: CPR-58-e70125-s001.xlsx-sheet1-Table_S1_Gemcitabine_resistance_and_stemness-associated_gene_sets
Genes (80): AATF ABCC2 ABHD14A ACSL5 ACVR1B ADIRF AIMP2 ANXA1 ARFIP2 ARID5B ASS1 ATP5PO ATXN7L3B BAMBI BDH2 BLTP2 BLVRB BMP4 CAVIN3 CCNB1IP1 CD81 CIAPIN1 CIRBP COX8A CPOX DHRS7 DSC3 EIF3F ELOVL1 ERVMER34-1 FGF9 FTH1 GRHPR HBE1 HBG1 HSPA4 IFI6 IFT52 ILK IRF9 ISG15 ITPA LGALS3 MEF2C MRPL17 NAP1L4 NUP98 ODC1 PALLD PDE4B PEG10 PFDN5 PON2 PTDSS1 RNH1 RPL15 RPL28 RRM1 RRP8 RXYLT1 SAT1 SLC25A3 SLC25A6 SNRPB SP110 TCF7L2 TIMM10B TMED3 TOMM34 TPI1 TPP1 TRIM21 TRIM22 TRIM34 TRIM68 TSSC4 WDR74 XRCC5 ZFAND3 ZNF292

Column: CPR-58-e70125-s001.xlsx-sheet1-Unnamed_1
Genes (107): ACTRT3 ADH5 ALX1 APLP1 ARMC9 ARMCX2 ASCC3 ATP11C BBS9 BCKDHB BMPR1A BOD1 C14orf119 CCL26 CDC123 CDH6 CENPH CENPI CPSF3 DACT1 DCUN1D5 DDX1 DHX15 DIAPH3 DIMT1 DLGAP5 DNMT3B DPH3 DTD1 EIF2AK4 EIF2B3 ERCC2 FANCB FGF2 FST FZD2 GBE1 GDF3 GNL2 GPR176 GPX8 HAS2 HAT1 HAUS1 HAUS6 HDAC2 HDX HESX1 HMGA2 HTR7 IARS1 ICMT IGF2BP1 INHBE IPO5 KIF20A KIF7 LIN28B MED20 MIS18A MMADHC MRPL3 MSH6 MTHFD1L MTHFD2 MTREX MYCN NMNAT2 NREP ORC1 OSTC PAICS PDHB PFAS PLAA PLRG1 RAB3B RAD1 RARS1 RARS2 RIOK2 ROR1 RPF2 RRAS2 RTRAF SAMM50 SEC11A SIRAL1 SLC24A1 SLC25A3 SNRPD3 SNX8 SOHLH2 TBC1D16 TBCE TET1 TEX10 TM2D2 TRIM24 TRNT1 TRPC4 UBE2K UGGT2 UTP6 XPOT XRCC5 XXYLT1

Column: CPR-58-e70125-s001.xlsx-sheet1-Unnamed_2
Genes (150): AASS ACTG1 ADORA2B APEH ASH2L ATG4B ATIC ATP12A ATP5F1B ATP5F1C BCAT1 BFSP2 CALB1 CAMP CAP1 CBR3 CBS CCDC80 CCL26 CD9 CDC16 CNBP COQ3 COX11 CR1 CSNK2B CYTH1 DCPH1 DMD DNMT3B DNMT3L DPPA4 EEF2 EIF3C EIF4A1 EIF6 EPPK1 ERVH48-1 FABP5 FASTKD4 FBP1 FKBP4 FLVCR1 FRAT2 GAL GAPDH GDF3 GLDC GZMB HESX1 HLA-B HLA-F HM13 HMGN4 HSD17B4 HUS1 IFITM1 IFITM3 INA JARID2 LDHA LRRC47 LST1 MAN1C1 MAP2K1 MCL1 MEOX2 MGST1 MID1 MRPL15 MRPL18 MRPL37 MRPS23 MRS2 MT1A MT1E MT1F MT1G MT1H MT1X MT2A MTHFD1 NANOG NARS1 NCEH1 NDUFA9 NDUFAB1 NDUFB11 NLRP2 NLRP7 NUDC OR11H2 PAICS PDCL3 PFN1 PGK1 PIM2 PITPNC1 PLIN2 PLS3 PNRC2 POU5F1 PRDM14 PRDX1 PRDX3 PRIM2 PROM1 PRPS2 PSMB3 PSMD10 PSME3 RAD51AP1 RBM3 RPL18A RPL28 RPL6 RRAS2 RTCB SEMA6A SLC25A16 SMS SRSF3 SRSF7 SUCLA2 TEAD2 TEAD4 TERF1 TIGAR TMPO TPI1 TPST2 UBE2C UPP1 UQCRH UTP6 VSNL1 WARS1 WBP11 WDHD1 XPO1 YARS2 ZBTB2 ZNF107 ZNF138 ZNF195 ZNF432 ZNF589 ZNF684 ZNF79 ZNF816

Column: CPR-58-e70125-s001.xlsx-sheet1-Unnamed_3
Genes (618): ABCB7 ACHE ACSS3 ACVR2B ADA2 ADD2 ADGRL2 AKIRIN1 ALDH7A1 ALKBH7 ANKS6 AP1M2 AP1S2 APEH APOB APOC1 APOE ARHGEF16 ARID3B ARL2 ARL6IP1 ATIC ATP5IF1 ATP5MC3 ATP5PD ATXN10 AURKB AUTS2 AXIN2 B3GAT1 B4GALNT3 B4GALNT4 BAK1 BASP1 BAX BBC3 BCAT1 BCL9 BICD1 BIRC5 BMP7 BMPR1A BOLA2 BPTF BRWD1 BTC BTF3L4 C1GALT1 CACHD1 CACNA2D2 CALB1 CALU CAP2 CAPG CAPZA2 CASP3 CBS CCL2 CCNC CCND2 CCNE1 CCNF CD200 CD24 CD276 CDC14B CDC25A CDC6 CDCA5 CDCA7 CDH1 CDH3 CDIP1 CDK16 CHCHD1 CHEK2 CIB2 CITED4 CKS1B CLDN10 CLDN7 CNIH4 CNKSR1 CNTNAP2 COA1 COX6B1 COX7C COXFA4 CP CPA3 CPXM1 CRABP1 CRABP2 CRISPLD1 CRMP1 CRYM CSRP2 CTH CTNNA1 CTNNBIP1 CXADR CYP2S1 DCLK1 DCP2 DCPH1 DHX33 DIDO1 DLG3 DMAC1 DMKN DNAAF10 DNAH11 DNAJB6 DNMT3A DNMT3B DPH6 DPPA4 DPY30 DSG2 DSP DUSP16 E2F5 EDIL3 EFNA2 EFR3B EHD3 EIF1 EIF2S3 EIF3K EIF4EBP1 ENHO ENO2 EPB41 EPCAM EPHA1 ERBB2 ERBB3 ERRFI1 ETV1 ETV4 EXOSC7 EYA4 F2RL1 FABP5 FAM124A FAM241B FAXC FBXO2 FCER1G FGF12 FGF18 FGF2 FGFR1 FGFR2 FGFR3 FGFR4 FKBP4 FLAD1 FLVCR1 FNBP1L FOXA3 FOXD3 FUBP1 FZD7 FZD8 GABARAPL1 GABRA1 GABRB3 GAL GAP43 GCHFR GCSH GFPT2 GGT5 GGT7 GID8 GJA1 GLDC GLI1 GLI2 GLI3 GLT1D1 GMNN GNPDA1 GPC3 GPC4 GPM6B GPR19 GPR27 GPRC5B GRAMD1A GRB7 GSTP1 GUCA1A H3-3A HACD3 HAPLN4 HELLS HESX1 HEY2 HIC2 HINT1 HIP1 HK1 HMGA1 HMGB3 HMGCR HNRNPAB HNRNPU HOOK1 HSBP1 HSD17B2 HSD17B4 HSPE1 HTR2A HYCC1 ICMT IFITM1 IGDCC3 IGF2BP1 IGF2BP2 IGFBPL1 IGSF3 IMPA2 INAVA INPP5F INTU IRX2 ISX ITM2C JADE1 JARID2 JCHAIN JPT2 KALRN KAT8 KCNQ2 KDM2B KDM4A KIF26A KIF3C KLK8 KMT5B KNOP1 KPNA2 KPNA6 KRAS KRT19 KRT8 KRTCAP3 KYAT1 LAGE3 LAPTM4B LARS1 LARS2 LBH LDB3 LDHD LEFTY2 LIMD2 LIN28B LITAF LMNB1 LMNB2 LOXL2 LPCAT1 LRATD2 LRRN1 LSM12 LSM7 LUM LYPLA1 LYPLA2 M6PR MACC1 MAGED4 MALSU1 MAP3K5 MAP7D3 MAPK1 MBD2 MBL2 MCAM MCM2 MCM3 MCM4 MDK MDN1 MED14 MED22 MED28 METTL13 MFAP2 MGST1 MID1 MLEC MLF2 MLLT11 MON1B MRPL11 MRPL12 MRPL15 MRPS16 MRPS21 MRPS26 MRPS34 MRS2 MSH2 MSL1 MT1F MT1H MT1M MT1X MTA3 MTARC1 MTF2 MTHFD2 MTMR9 MYBL2 MYCL MYCN MYH10 MYO10 N4BP3 NAP1L1 NASP NAV2 NBPF15 NDUFA1 NDUFA13 NDUFAB1 NDUFB11 NDUFS5 NECTIN2 NEDD4L NEFL NELFB NES NFE2L3 NLE1 NLGN4X NLN NLRP2 NME2 NOP10 NOPCHAP1 NOTCH3 NR2F6 NRBP1 NTHL1 NTS NUAK1 NUCKS1 NUDT1 NUDT15 NXN OGDHL OLFM1 ORC1 OSBPL6 OTX2 P3H3 PAICS PAIP2B PAK1 PALM2AKAP2 PARP1 PBX1 PBX3 PCDH1 PCNA PDGFA PDPN PELI1 PFAS PFKFB4 PFN1 PGD PGM5 PHB1 PHB2 PIF1 PIM1 PIN4 PIPOX PKIB PLAAT3 PLCXD1 PLD2 PLEKHA8 PLN PLS3 PMAIP1 PMEL PNPLA4 POGLUT2 POLR2H POLR3G POLR3K POP7 POSTN POU5F1 PPAT PPIA PPIH PPM1H PPP1R1A PPP2R1B PPT2 PRDX1 PRDX2 PRDX5 PRELID1 PRICKLE1 PRIM2 PRKAB2 PRKX PRMT1 PROM1 PRPS1 PRR5 PRSS8 PSMA2 PSMB2 PSMB6 PSRC1 PTAR1 PTBP1 PTK7 PTMA PTMS PTPRF PTPRN PTPRS PTPRU PTPRZ1 PTTG1 PUDP PXDN RAB34 RAB3B RALY RAMP2 RAP1GAP2 RASGEF1A RASL11B RBM47 RBMX RBPMS RBPMS2 RCC2 REST RFC3 RHNO1 RLIM RNASEH2A RNF149 RNF175 RNF41 RPA3 RPL22 RPS10 RPS19 RPS21 RPS3 RPS6KA1 RPSA RRAS2 RRP9 RUMY2 RYBP SACK1D SACK1H SALL2 SAPCD2 SBK1 SC5D SCAMP5 SCG3 SCG5 SCGB3A2 SCHIP1 SCNN1A SDC4 SEC61A2 SELENON SEMA4C SEMA6A SEPHS1 SERBP1 SERPINB8 SERPINB9 SERPINH1 SESN2 SET SEZ6L2 SFTPC SH2D2A SHF SHISA5 SINHCAF SKA3 SLC16A1 SLC25A11 SLC25A29 SLC25A6 SLC29A1 SLC2A1 SLC2A3 SLC39A1 SLC39A10 SLC3A2 SLC6A6 SLCO1A2 SMS SNRPB SNRPF SNRPN SNX24 SNX27 SOCS1 SORL1 SOX13 SOX2 SOX4 SPINT1 SPINT2 SPON1 SPRY2 SPRY4 SRSF10 SSBP3 SSR4 ST6GAL1 ST8SIA1 STC2 STK17A STK26 STK35 SYT6 TAC3 TALDO1 TBC1D16 TBCD TCEA1 TCF7L1 TDG TDRP TEAD2 TEAD4 TENT5B TERF1 TESMIN TFAP2C TGFB2 TGIF2 THOP1 THY1 TIMM17B TLE1 TMEFF1 TMEM132A TMEM169 TMEM50B TMSB15B TNC TNFRSF8 TNNI3 TOMM40 TPM1 TRAF4 TRIAP1 TRNP1 TSPAN33 TSPAN6 TSR2 TTC19 UBE2C UCHL1 UGP2 UNC13A UNC5B VASH2 VAV2 VCAN VPS25 WBP1 WDHD1 WDR72 WFDC2 WNK2 WRNIP1 YARS1 YWHAG ZBTB39 ZC4H2 ZDHHC18 ZDHHC5 ZFP82 ZFR2 ZIC2 ZIK1 ZMYM3 ZMYND8 ZNF217 ZNF232 ZNF281 ZNF286A ZNF398 ZNF423 ZNF473 ZNF496 ZNF578 ZNF589 ZNF697 ZNF829 ZNRF3 ZSCAN26

Column: CPR-58-e70125-s001.xlsx-sheet1-Unnamed_4
Genes (968): AARS1 AASS ABCE1 ABHD17B ABRACL ACTA1 ACTC1 ACTN3 ACVR2B ADA2 ADAM19 ADAM23 ADCY2 ADD2 ADGRG2 ADGRL2 ADM ADNP ADSL AFP AGL AGPS AK3 AKAP1 AKIRIN1 ALDH7A1 ALPL AMD1 AMMECR1 ANAPC1 ANK2 ANKHD1 ANKRD10 ANOS1 AP1M2 AP1S2 APBB2 APEX1 API5 ARF3 ARFGEF1 ARHGAP19 ARHGAP45 ARHGAP8 ARL5B ASPM ASS1 ATE1 ATIC ATP1A2 ATP1B3 ATXN7L1 AURKB AUTS2 AZIN1 B3GAT1 B3GNT7 BAX BCAT1 BCCIP BCL2L12 BCOR BEND3 BICD1 BIRC5 BLM BMAL2 BMP2K BMP7 BMPR1A BOP1 BPTF BRAF BRIX1 BRWD1 BST2 BUB1 BUB1B BUB3 BZW1 C1QBP CA11 CABLES1 CACHD1 CACNA2D3 CADPS2 CALB1 CALU CAPRIN2 CARHSP1 CASP3 CBS CBX3 CBX5 CCAR1 CCKBR CCL26 CCM2L CCNA2 CCNB1 CCNC CCT5 CCT8 CD200 CD24 CD2AP CD9 CDA CDC20 CDC25A CDC6 CDC7 CDCA5 CDCA7 CDH1 CDH6 CDT1 CDYL CEBPZ CENPA CENPE CENPF CENPH CENPK CENPN CENPQ CENPU CENPV CEP44 CER1 CHAF1A CHAF1B CHD1 CHEK1 CHEK2 CHGA CHORDC1 CHST4 CHST7 CHST8 CIB2 CISD1 CKAP2 CKAP5 CKS1B CKS2 CLDN10 CLDN6 CLDN7 CLIC4 CNIH4 CNMD CNOT11 CNOT7 CNTNAP2 COA7 COBL COCH COL18A1 COQ3 COX6A1 COXFA4 CRABP1 CRABP2 CRIPTO CRKL CRLF1 CRMP1 CRYM CSE1L CSRP2 CST1 CTBP2 CTCF CTH CTPS2 CTSC CTSV CXADR CXCL12 CYP26A1 CYP2S1 DARS2 DCAF13 DCLK1 DCP2 DCPH1 DDIAS DDX18 DDX21 DDX25 DDX46 DEK DEPDC1B DESI2 DHFR DHFR2 DHX29 DHX9 DIAPH2 DIDO1 DKC1 DLAT DLG3 DLGAP5 DMKN DNA2 DNAAF2 DNAJB6 DNAJC2 DNMT3A DNMT3B DNTTIP2 DPH5 DPP3 DPPA4 DPYSL3 DPYSL5 DSCC1 DSG2 DSP DTYMK DUSP16 DUT E2F5 ECT2 EEF1A1 EEF1E1 EFS EGLN3 EIF1AX EIF2S1 EIF3A EIF3B EIF3E EIF3H EIF4A1 EIF4E EIF4EBP1 EIF5B ELOVL6 ENAH ENHO ENO2 ENPP1 EOGT EOMES EPB41L4B EPCAM EPHA1 EPHX3 EPRS1 ERBB2 ESF1 ETV1 ETV4 EXOC2 EXOSC2 EXOSC5 EXOSC7 EXOSC9 EXTL2 F2RL1 FABP5 FAM124A FAM131B FANCG FANCL FAR2 FARSB FBXO5 FCHO1 FEN1 FEZ1 FGF13 FGF2 FGFR1 FGFR3 FGFR4 FIGNL1 FKBP1B FKBP3 FKBP5 FNBP1L FOXA3 FOXD3 FOXN3 FOXO1 FRAS1 FRAT2 FSD1 FUBP1 FXR1 FZD5 FZD7 G3BP1 G3BP2 GABRA1 GABRA5 GABRB3 GAD1 GAL GALNT1 GALNT12 GALNT17 GAP43 GART GCLC GCSH GDF3 GEMIN4 GFPT2 GINS2 GINS4 GJA1 GJC1 GLDC GLI2 GLMN GLS2 GMFB GMNN GNAL GNG4 GNL2 GNL3 GNPTAB GPC4 GPM6B GPR160 GPR19 GPRC5B GRB14 GRB7 GRPR GRTP1 GTF2E1 GULP1 GYG2 H2AX H4C12 HACL1 HAS3 HASPIN HAUS1 HAUS4 HAUS6 HDAC2 HELLS HERC5 HESX1 HEY2 HIKESHI HIP1 HLTF HMBS HMGA1 HMGB2 HMGB3 HMGN2 HMMR HNRNPA1 HNRNPAB HNRNPL HNRNPU HOMER1 HOOK1 HPS3 HSD11B2 HSD17B4 HSP90B1 HSPA14 HSPA4 HSPA8 HSPA9 HSPD1 HSPE1 HTR1D ICE2 ID1 IDH1 IDO1 IFI30 IFITM1 IGDCC3 IGF2BP1 IGF2BP2 IGF2BP3 IGFBP2 IL17RD ILF3 IMPA1 IMPA2 IMPDH2 INTS13 INTS2 IPO5 IPO7 IPO9 IQGAP2 IRX2 ITGA6 ITGB5 ITPR3 ITSN1 JADE1 JARID2 JMJD1C JMY JPT2 KAT7 KCNK5 KCNN2 KCNQ2 KCNS3 KCTD14 KDM2B KIF1A KIF20A KIF23 KIF2C KIF4A KIF5C KIFC2 KLHL7 KLKB1 KNTC1 KPNA2 KRR1 KRT18 KRT8 KRTCAP3 LAPTM4B LARGE2 LARP7 LARS1 LARS2 LCK LDB2 LEFTY1 LEFTY2 LGALS1 LGALS8 LGR4 LIG1 LIN28A LINGO1 LMNB1 LMNB2 LPAR4 LRIG1 LRP8 LRRC8B LRRN1 LRTM1 LSM5 LSM6 LSM7 LSR LUC7L LUC7L3 LYAR LYPLA1 M6PR MAD2L2 MAK16 MAL2 MAN2A1 MAP4K1 MAP7 MARVELD2 MARVELD3 MASTL MAT2A MAT2B MATK MATR3 MBD2 MCL1 MCM10 MCM2 MCM3 MCM4 MCM5 MCM6 MCM7 MDN1 MED14 MED30 MEGF8 MEST METAP1 METTL3 METTL8 MFAP2 MFAP3L MFGE8 MGME1 MGST1 MICB MIS18A MIS18BP1 MLLT10 MMP1 MMP25 MND1 MRE11 MRPL1 MRPL11 MRPL12 MRPL15 MRPL37 MRPL42 MRPS30 MRPS9 MRS2 MSH2 MSH6 MT1F MT1H MT1X MTA3 MTARC1 MTF2 MTHFD1 MTHFD2 MTIF2 MYB MYBL2 MYC MYCN MYEF2 MYL7 MYO10 MYO19 MYO5C MYRIP NAA15 NAE1 NAMPT NANOG NAP1L1 NAP1L2 NAP1L3 NASP NCAPG2 NCAPH NDC80 NDUFAF4 NDUFAF7 NECAB1 NECTIN3 NEFL NFE2L3 NFYB NIFK NIPBL NIPSNAP1 NLGN4X NLGN4Y NLN NLRP2 NME1 NME2 NMRK2 NMU NOC3L NOCT NODAL NOLC1 NOP10 NOP16 NOP56 NOVA1 NPM1 NPM3 NPTX2 NR2C2AP NR6A1 NSD1 NTHL1 NTS NUBP1 NUCKS1 NUCLEOLIN NUDT1 NUDT15 NUDT21 NUDT5 NUFIP1 NUP107 NUP160 NUP205 NUP35 NUP37 NUP54 NUP62 NUP88 NUSAP1 OAZ2 OBI1 OCLN OGA OIP5 OLFM1 ORC1 ORC2 ORC3 OSBPL9 OTX2 PAICS PAK1 PAK1IP1 PALD1 PANK2 PARP1 PASK PAWR PAXIP1 PBX1 PCDH1 PCLAF PCNA PDCD2 PDE6G PDE9A PDK1 PDPN PFAS PFDN4 PFN1 PGK1 PGM1 PHIP PIAS2 PIF1 PIGW PIK3CB PIM1 PIM2 PIPOX PITPNC1 PITX2 PKD2 PKP4 PLA2G3 PLAAT3 PLCB3 PLCL2 PLK4 PLP1 PLPP1 PLPP2 PLS1 PLS3 PMAIP1 PMEL PNISR PNMT PNN PODXL POLA1 POLD1 POLE2 POLR1B POLR1G POLR2D POLR3G POLR3K POU2F1 POU5F1 PPAT PPM1B PPP1CC PPP1R16B PPP1R1A PPP2R1B PPP2R2B PPP6R3 PPTC7 PRDM14 PRDX1 PRDX2 PRIM1 PRIM2 PRKAA2 PRKCB PRKCI PRKCQ PRKDC PRKX PRODH PROM1 PRPF40A PRPS1 PSIP1 PSMA2 PSMA3 PSME3 PSTK PTBP1 PTK7 PTPN2 PTPRG PTPRZ1 PTTG1 PUM3 PUS1 PWP2 PYCR2 RAB3B RABGAP1L RAD51 RAD51AP1 RAD54B RAP1GAP2 RARRES2 RASL11B RBBP6 RBBP8 RBM14 RBM28 RBM39 RBPJ RBPMS2 RCC1L RCC2 RECQL RET RFC2 RFC3 RFC4 RFC5 RGMA RGS17 RIF1 RLIM RMI1 RNASEH2A RNF125 RNF138 RNF41 RNMT ROBO1 ROR1 RPA3 RPF2 RPL12 RPL24 RPL39L RPL4 RPL6 RPL7 RPLP0 RPRM RPS19 RPS2 RPS24 RRAS2 RRM1 RRM2 RRP15 RRP1B RRP9 RRS1 RSL24D1 RUMY1 RUVBL1 SACK1D SACS SALL1 SALL2 SALL3 SALL4 SCG3 SCGB3A2 SCLY SCNN1A SEC22C SEMA3A SEMA4C SEMA5B SEMA6A SENP3 SEPHS1 SERBP1 SERPINB9 SERPINH1 SET SF3A1 SFRP1 SFRP2 SH2B3 SINHCAF SIRT1 SKIL SKP2 SLC13A3 SLC16A1 SLC1A5 SLC25A29 SLC29A1 SLC29A2 SLC2A3 SLC38A1 SLC39A10 SLC3A2 SLC4A11 SLC5A6 SLC6A8 SLC7A3 SLC7A8 SMARCA5 SMC2 SMC6 SMPDL3B SMS SNRNP40 SNRPA SNRPA1 SNRPD2 SNRPD3 SNRPF SNRPN SNTB1 SORD SORL1 SOX11 SOX2 SOX3 SPAG5 SPRY1 SPRY4 SRP72 SRRM1 SRSF1 SRSF11 SRSF7 SS18L2 SSB SSBP1 ST6GAL1 STC1 STRBP SUPT16H SWAP70 SYNC SYNGR3 SYT6 TACC3 TAF4B TAF9B TARS1 TASOR2 TCEA1 TCF7L1 TDRP TEAD4 TENT5B TERF1 TET1 TFAM TFAP2C TFRC TGS1 THEMIS2 THOC1 THY1 THYN1 TIA1 TIMP4 TIPIN TK1 TKT TMEFF1 TMEM121B TMEM131L TMPO TMX1 TNFRSF8 TNNI3 TNNT1 TNPO1 TNPO3 TOMM40 TOP2A TOX3 TPD52 TPM1 TPM3 TPX2 TRERF1 TRIM14 TRIM2 TRIM22 TRIM24 TRIM36 TTC19 TTF2 TTK TUBA4A TUBB TUBB6 TXLNG UACA UBA2 UBA3 UBE2C UCHL1 UGGT1 UGP2 UGT8 UNC5D UNG UQCRH USO1 USP1 USP28 USP32 USP44 USP46 USP9X USP9Y UTF1 UTP18 UTP20 VANGL2 VBP1 VENTX VRK1 VRTN VSNL1 WDHD1 WDR12 WDR3 WDR4 WFDC2 WWC2 XPO1 XRCC5 YBX2 YTHDF2 ZBTB3 ZFP42 ZIC2 ZIC3 ZMYM2 ZNF107 ZNF117 ZNF146 ZNF195 ZNF257 ZNF267 ZNF273 ZNF281 ZNF331 ZNF398 ZNF43 ZNF48 ZNF518A ZNF567 ZNF589 ZNF614 ZNF638 ZNF770 ZNF93 ZSCAN10 ZSCAN18

Column: CPR-58-e70125-s001.xlsx-sheet1-Unnamed_5
Genes (84): ACTC1 ARL5B AURKB BRIX1 CACHD1 CALU CCNB1 CCNC CCT8 CRABP1 CRABP2 CRIPTO CYP26A1 DDX21 DSG2 EIF4A1 ELOVL6 EPRS1 FABP5 GAL GDF3 GJA1 GNL3 GSX1 HDAC2 HMGA1 HMGB2 HNRNPAB HSPA4 IDH1 IFITM1 IMPDH2 JADE1 KIF4A KPNA2 KRT18 KRT8 LAPTM4B LDHB LEFTY1 LIN28A LRRN1 MAD2L2 MGST1 MTHFD1 MTHFD2 NANOG NASP NME2 NPM1 PITX2 PODXL POU5F1 PPAT PSIP1 PSMA2 PSMA3 PTTG1 RCC2 RPL24 RPL4 RPL6 RPL7 RPLP0 RPS24 RSL24D1 SACK1D SEMA6A SEPHS1 SERPINH1 SET SFRP2 SLC16A1 SMS SNRPF SRSF7 SSB TK1 TNNT1 TPX2 TUBB ZNF117 ZNF257 ZNF43

Column: CPR-58-e70125-s001.xlsx-sheet1-Unnamed_6
Genes (17): AK3 DPPA4 DUSP6 FAM162A FRAT2 GAL LEFTY1 MYO10 PLP1 POLR3G POU5F1 PROM1 PSIP1 RNF138 SEPHS1 VRK1 VSNL1

Column: CPR-58-e70125-s001.xlsx-sheet1-Unnamed_7
Genes (52): ACVR2B AFP B3GALT5 CBL CD24 CD9 CRIPTO DMKN DNMT3B DPPA4 FAM124A FAM199X FOXD3 FOXH1 G2E3 GATA6 GDF3 GJA1 HAND1 IL6ST LEFTY1 LIFR LIN28A MAN2A1 MARVELD2 MGST1 NANOG NANOS1 NDUFAF7 NT5DC1 PODXL POU5F1 PUM1 PUM2 RESF1 RFWD3 SOX1 SOX17 SOX2 STAT3 TCF3 TENT5B TERF1 TRIM71 TRMT1 TRMT13 UFM1 UGP2 UGT8 USP44 ZFP42 ZIK1

Column: CPR-58-e70125-s001.xlsx-sheet1-Unnamed_8
Genes (323): ABCB7 ACAD8 ADH5 ADSL ALDH7A1 ALDOC AMOTL2 ANP32E APEX1 ATP5PF ATP5PO AURKA AURKB BANF1 BAX BCAT1 BIRC5 BLM BRIX1 BTF3 BUB1 BUB1B BUB3 CBX3 CCNA2 CCNB2 CCNC CCND1 CCND2 CCNF CCT5 CDC20 CDC34 CDC6 CDC7 CDCA3 CDCA5 CDCA7 CDCA8 CDK4 CDKN1C CDKN3 CHAF1A CHEK1 CHEK2 CISD1 CKAP2 CKS1B CKS2 CLPP COQ3 COX5B CRABP2 CSE1L CSRP2 CTNNA1 CTSC CYCS DAP3 DARS2 DBF4 DDX18 DEK DHX9 DLAT DLGAP5 DNMT1 DPP3 DTYMK E2F3 EBNA1BP2 ECHS1 EEF1E1 EEF2 EIF2S2 EIF2S3 EIF3A EIF3I EIF3K EIF3L EIF4A1 EIF4B EIF4EBP1 EIF6 ELOVL6 EMC8 ENO1 ERP29 ETFA EXO1 EXOSC7 FARSA FBL FDPS FGFR1 FH G3BP1 GART GEMIN6 GJA1 GLDC GLO1 GMNN GNA14 GNL3 GNPDA1 GSPT2 GTSE1 HADH HAT1 HAUS1 HDAC1 HELLS HMGB2 HMGN5 HNRNPA1 HNRNPAB HNRNPK HNRNPL HSPA14 HSPA9 HSPE1 IARS1 IPO9 JPT1 KGD4 KIF11 KIF20A KIF22 KIF23 KIF4A KPNA2 KPNA6 KRAS LMNB1 LSM10 LSM2 LSM4 LSM5 LYPLA1 MAD2L1 MAPK13 MCM2 MCM3 MCM4 MCM5 MCM7 MID1IP1 MRPL11 MRPL12 MRPL13 MRPL15 MRPL16 MRPL37 MRPL39 MRPL4 MRPS17 MRPS18B MRPS2 MRPS28 MRPS30 MRTO4 MSH2 MTF2 MTHFD2 MYBL2 MYC NAP1L1 NASP NCAPD2 NCAPH NCBP2 NDC80 NDUFA11 NDUFA9 NDUFAB1 NDUFB10 NDUFB7 NDUFB8 NDUFS2 NEK2 NHP2 NIFK NIP7 NIPSNAP1 NLN NME2 NME4 NONO NOP10 NOP2 NT5DC2 NTHL1 NUCLEOLIN NUP107 NUSAP1 ORC1 OTX2 PA2G4 PABPC1 PARP1 PCNA PDCD2 PDHA1 PDIA4 PDPN PHB1 PHC1 PHF5A PIPOX PLK1 PLK4 POLD1 POLE2 POLR2F POLR3K POP7 PPM1G PPP4C PRDX1 PRIM1 PRIM2 PRMT1 PROM1 PRPS1 PSMA5 PSMA7 PSMB5 PSMB6 PSMD14 PSME3 PUS1 RAB34 RACGAP1 RAD18 RAD23B RCC1 RCC2 RCN2 RFC3 RNPS1 RPA2 RPA3 RPL10A RPL13 RPL22 RPL27A RPP40 RPS12 RPS16 RPS19 RPS23 RPS27 RPS3 RPS5 RPS8 RPSA RRM1 RRM2 RUVBL1 RUVBL2 SDHC SDHD SEPHS2 SERPINH1 SET SINHCAF SLC16A1 SLC25A5 SLC2A1 SMC2 SMC4 SNRNP40 SNRPA SNRPA1 SNRPD1 SNX5 SOX2 SPAG5 SQLE SRSF10 SS18 SSB STIP1 STOML2 SUMO1 TCF19 TCF7L1 TCOF1 TEAD2 TERF1 TGIF2 THOC3 TIMCC TIMM13 TIMM44 TIMM8A TIMM8B TMEFF1 TOP2A TP53 TRIP13 TRIP6 TTK U2AF1 UBE2G1 UBE2V2 UGDH UQCR11 UQCRH UTP18 VBP1 VRK1 WBP11 WDHD1 WDR77 WEE1 XPO1 XRCC5 YAP1 YY1 ZIC3 ZNF22

Column: CPR-58-e70125-s001.xlsx-sheet1-Unnamed_9
Genes (18): ADGRA3 AIG1 BEX1 CARMIL1 CCDC34 CD200 CEP70 CLGN CRISPLD1 DHFR EPDR1 IFT81 KDM5B LAPTM4B MAGED4 MBOAT2 MEST NAP1L3

Column: CPR-58-e70125-s001.xlsx-sheet1-Unnamed_10
Genes (113): ACY1 ADGRA3 AHI1 AIG1 ALDH18A1 ANGPT1 ANKRD10 ATP2C1 B3GALNT1 BAALC BBX BEX1 BIVM CARMIL1 CCDC34 CD200 CEP70 CHCHD3 CLGN CMTM4 CRISPLD1 CUTA CXXC5 DHFR DPY19L3 DRC8 DSCC1 DUT DVL3 EHBP1 EIF4E ELN EPDR1 EPM2AIP1 FZD7 GOLGB1 GOPC GPAM GSTA4 GSTM1 GTF2H2 HELLS HSPD1 IFT81 IPO5 KDM5B LAPTM4B LGALS3BP LRP6 MAGED4 MAP3K20 MBOAT2 MEIS1 MEST MICU3 MMUT MNS1 NAP1L3 NAP1L5 NDN NEK1 NENF NRIP1 NSD2 NUCKS1 OBSL1 PAICS PAPSS1 PBX1 PDE1A PHGDH PHYH PIGF PKD2 PKP4 PLEKHA5 PNN PPIL4 PRDM16 PTPN11 RAB7B RBBP8 RHOBTB3 RLIM ROBO1 RTL6 RXYLT1 SEH1L SELENOP SERPING1 SLC2A10 SMAD5 SPAG9 SV2A TBL1XR1 TIMP3 TMEM9 TP53BP1 TPR TRO TSC22D1 TSLIG3A TSPYL5 UTP20 ZMYM4 ZNF135 ZNF326 ZNF334 ZNF410 ZNF470 ZNF667 ZNF70 ZNF85

Column: CPR-58-e70125-s001.xlsx-sheet1-Unnamed_11
Genes (89): ABCA13 ADGRG6 AGBL3 ANGPT1 ANKRD10 ANKRD28 AREG ATP8B4 B4GALT6 BAALC BEND4 BSPRY C1QTNF4 CD34 CDCA7 CDK6 CHRDL1 CHST13 COL24A1 CPXM1 CRHBP CRISPLD1 DDX17 DEPTOR DLK1 DNMT3B DPPA4 DPY19L2 DSG2 DYNLT5 ETV6 FLT3 GATA2 GNA15 GUCY1A1 HBG1 HLF HOXA9 HTR1F IGLL1 ITGA9 KIT LAPTM4B LMO2 LUC7L2 MAP7 MBOAT1 MCTP2 MEIS1 MEST METTL3 MLLT3 MPL MPO MPPED2 MSI2 MSRB3 MYB MYCN MYO5C NAP1L3 NPR3 P2RY1 PAN3 PDE1A PDZD2 PPM1H PROM1 PTPRD RAPGEF2 RIPOR3 RRAGD SAMD13 SCD5 SCN3A SLC22A16 SLC25A27 SLC2A5 SLITRK4 SOCS2 SPINK2 SSBP2 STARD9 STT3B TARDBP VWDE WDR49 ZNF711 ZNRF1

Column: CPR-58-e70125-s001.xlsx-sheet1-Unnamed_12
Genes (823): AAMDC AAR2 AASS ABCC1 ABCG1 ABHD10 ACACA ACADM ACKR3 ACOT13 ACP6 ACTR8 ADA ADCY3 ADGRA2 ADGRA3 ADGRG1 ADGRG6 ADH5 ADO ADPRM AGPS AHCY AHCYL2 AK2 AKR1A1 AKR1C3 AKR7A2 ALCAM ALDH18A1 ALDH1A1 ALDH7A1 ALG3 ALG9 AMACR ANAPC13 ANGEL1 ANGPT1 ANKMY2 ANKRD28 ANKRD46 ANKRD6 ANKS1A AP4M1 APEX1 APIP APTX AREG ARHGAP22 ARHGAP29 ARHGAP32 ARHGAP33 ARHGAP5 ARHGEF17 ARL2 ARL3 ARMCX1 ASAP2 ASB13 ASB9 ASPH ATP1B1 ATP2C1 ATP5MC2 ATP6V0A2 ATP7B ATP8B4 ATP9A ATXN10 ATXN7L3B AVEN B3GNT2 B4GALT6 BAALC BACE1 BAHCC1 BBS10 BCAT1 BCKDHB BCL11A BCL2L2 BCL9 BCORL1 BEX1 BEX3 BEX4 BICD1 BLMH BMAL2 BSPRY BST2 BTBD3 BTBD8 BZW2 C10orf95 C11orf71 C1QBP C1QTNF3 C1orf216 C1orf54 C2CD2 C2orf68 CACNB2 CALCRL CAND2 CANT1 CAPRIN1 CARMIL1 CASP2 CAVIN1 CBFA2T3 CCDC121 CCDC6 CCNB1IP1 CCND2 CCNG1 CCT2 CCT6B CD164 CD200 CD34 CD99 CDC42BPA CDCP1 CDH2 CDK2AP1 CDK4 CDK6 CENPO CEP170 CEP41 CEP70 CEP83 CERS6 CETN3 CFAP298 CFH CHRDL1 CLCC1 CLDN10 CLGN CLNS1A COA3 COL4A5 COL5A1 COQ7 COX11 COX15 CPA3 CPLANE1 CPT1A CRELD1 CRHBP CRIM1 CRYGD CSTF2T CTDSPL CTNNA2 CTPS2 CXCL10 CXCL3 CYFIP1 CYP51A1 CYTL1 DACH1 DAPK1 DBN1 DCTPP1 DDAH1 DDAH2 DDT DENR DEPTOR DHCR24 DHRS4 DKC1 DLG4 DMAC2 DNAJC12 DNAL4 DNMT3B DNPH1 DOCK1 DOK4 DPF2 DPPA4 DPY19L4 DPYSL3 DRAM1 DSG2 DST DUSP10 DUSP14 DYNC2I1 DYNC2LI1 E2F6 ECI2 EEF1AKMT3 EFHC2 EGLN3 EGR3 EHBP1 EHD2 EHHADH EI24 EID1 EIF2D EIF6 ELK3 ELMO1 EMCN EMID1 EMP1 ENO1 EOGT EPHB4 ERCC1 ERCC8 EREG ERG ERG28 ERGIC3 ERLIN1 ERLIN2 ERMP1 ESD ESR1 ESRRG ETS2 ETV5 ETV6 EXD2 EXOSC4 EXT2 EXTL2 F2R F2RL1 FABP5 FADS1 FAHD2A FAIM FAM117A FAM124B FAM216A FAM234B FANCF FANCL FARP1 FAT4 FBN1 FBXO11 FGGY FHL1 FKBP4 FKBP9 FLNB FLT1 FLT3 FNBP1L FOCAD FPGS FRMD4B FSCN1 FSTL1 FUBP1 FXR1 FXYD6 FZD6 FZD7 G6PC3 GAB2 GABPB1 GALNT2 GALNT7 GANAB GAR1 GATA2 GATM GBE1 GCNT1 GCSH GFRA1 GGCT GGH GLCE GMPR2 GNA15 GNAI1 GNG11 GPATCH2L GPATCH4 GPM6B GPRASP3 GPSM2 GRB10 GRHPR GSPT2 GSTA4 GSTM5 GSTP1 GTF2H5 GTF2I GUCY1A1 GUCY1B1 GYG2 H1-10 H1-3 H2AC11 H2AC18 H2AC19 H2AC8 H2AJ H2AZ2 H2BC12 H2BC5 H3C4 H4C5 HACD1 HACD3 HADH HDGFL3 HHAT HHEX HIBCH HINT1 HLF HMGA1 HMGA2 HMGB3 HMGCR HMGCS1 HNRNPAB HOPX HOXA10 HOXA2 HOXA4 HOXA5 HOXA9 HOXB5 HPF1 HPGD HPRT1 HSD17B12 HSD17B8 HSDL2 HSP90AB1 HSPB1 HTR1F HYI ICA1 IFT46 IFT70A IFT81 IGF1R IGFBP7 IGLL1 IL12RB2 IL18 IL1B IMPA2 IMPACT IMPDH2 ING4 INTS13 IPO5 IPO7 IQGAP2 ISOC1 ISYNA1 ITGA9 ITGAV ITM2C JADE3 JAKMIP2 JCAD JPT2 JRKL JUP KANK1 KATNBL1 KCNJ16 KCTD3 KDM1A KDM5B KIAA0753 KIT KLHL23 KLHL3 KLHL9 LAMC1 LAMP2 LAPTM4B LDAF1 LDB2 LDLR LDLRAD4 LGALS9 LHFPL6 LIMA1 LIMCH1 LMAN2L LOX LRBA LRP12 LRRC1 LRRC41 LSM2 LSM5 LUZP1 LXN LYRM1 LYRM4 LZTFL1 MAB21L2 MACROH2A1 MAGED2 MAGEF1 MAGI2 MANEA MANSC1 MAP4K3 MAP7 MAP7D3 MAT2A MBOAT7 MCFD2 MCTP1 MDH2 ME3 MECOM MED20 MEIS1 MERTK MEST METTL13 MFAP1 MGMT MGST2 MIF MIS18A MLC1 MLF2 MLLT3 MMRN1 MMUT MN1 MPDZ MPG MPL MPPED2 MPV17 MPZL1 MPZL2 MREG MRPL15 MRPL16 MRPL57 MRPS18A MRPS18C MRPS27 MRPS28 MRPS33 MRS2 MSH6 MSRA MSRB2 MTF2 MTHFD2L MTMR2 MYB MYCN MYCT1 MYH10 MYL6B MYO15B MYO18A MYO5C MYOZ3 NAALAD2 NANOG NAP1L3 NASP NBEA NBL1 NDN NDUFAF1 NDUFS4 NEDD4 NEK3 NENF NF1 NFE2L3 NFYB NHP2 NIPSNAP1 NME1 NME2 NME7 NOTCH1 NOTCH3 NPM3 NPR3 NPTX2 NQO1 NR1H3 NREP NRIP1 NT5C2 NUDT11 NUFIP1 NUP62CL NYNRIN OBSL1 OCRL OR5T2 ORAI3 OSBPL1A P2RX1 PAFAH1B3 PAICS PAIP1 PALS1 PAQR3 PAWR PBX1 PCCA PDE1A PDGFC PDGFD PDZD2 PEX11A PEX12 PFAS PFN2 PGAP1 PGAP2 PGRMC1 PHB1 PHB2 PHGDH PHLPP1 PHTF1 PHYH PIGF PIGN PIGP PIK3R3 PINLYP PIP4K2B PKD2 PKP4 PLA2G4A PLAG1 PLAGL1 PLCB1 PLCB4 PLCH1 PLCXD1 PLEKHA5 PLK2 PLOD2 PLS1 PLS3 PLSCR4 PLXND1 PML POGLUT2 POLD2 POLR3D POLR3G PON2 PPAT PPFIBP1 PPIP5K1 PPM1F PPM1H PPP1R26 PPP2R3A PRDX1 PRDX4 PRKCI PRKCSH PRMT5 PROM1 PRRG1 PRSS2 PRSS3 PSMA6 PTPN11 PTPRD PUS7L PXDN RAB13 RAB38 RAB40B RABGAP1 RALA RBM12B RBM7 RBMX RBPMS RCBTB1 RCN1 RDX REC8 REPIN1 RERE RHOBTB1 RHOBTB3 RIPK2 RMND1 RNF144A RNF2 RNF8 ROBO1 ROBO3 RPGRIP1L RPL10L RPL41 RPP40 RPRD1A RRAGD RSL1D1 RSL24D1 RXYLT1 SALL2 SATL1 SC5D SCARB2 SCARF1 SCCPDH SCD SCHIP1 SCMH1 SCML2 SCN3A SCN9A SDCCAG8 SDHAF3 SEC63 SELENOP SEMA6A SEPHS1 SEPTIN11 SERF1B SERPINB6 SERPINE2 SERPING1 SERPINI2 SH3BGR SH3BP4 SIRT5 SLC19A2 SLC25A13 SLC2A10 SLC2A5 SLC35F2 SLC35G2 SLC39A14 SLC39A8 SLC7A8 SMAD1 SMARCA1 SMARCA2 SMARCC1 SMIM8 SMYD3 SNRPD1 SNRPF SOCS2 SOCS5 SOX12 SOX4 SPAG16 SPART SPATS2 SPATS2L SPIDR SPIN1 SPIN2B SPINK2 SPP1 SPRED2 SPRY1 SPRY2 SPTLC2 SQLE SRBD1 SRI SSBP2 ST3GAL6 STAC STAT5A STAU2 STK32B STMN1 STON1 STX3 SUOX SYNGR1 SYPL1 TAOK3 TARBP1 TARS1 TBC1D16 TBC1D8B TCAF1 TCEAL1 TCEAL4 TCEAL9 TCF12 TCF7L2 TEK TESMIN TEX30 TFEC TFPI TGIF2 THG1L THSD7A THYN1 TIE1 TIMM9 TM4SF1 TM7SF3 TMED3 TMEFF1 TMEM135 TMEM220 TMEM254 TMEM38B TMEM45A TMEM97 TMSB15B TNFRSF1A TNFRSF21 TNFSF4 TNRC18 TNS3 TOGARAM1 TOM1L1 TOMM34 TOX TP53BP1 TP53I3 TPD52L1 TPRKB TRAF3IP2 TRAPPC6A TRIM16 TRIM24 TRIM32 TRIM5 TRIM68 TRIP6 TRMT112 TRPV1 TSC22D1 TSPAN2 TSPAN3 TSPYL4 TSPYL5 TTC28 TUBGCP4 TXN TXN2 TXNRD3 UBE2E1 UBE2E3 UCHL1 UCK2 UFC1 UNC119B UNC13B UNG UQCRB USE1 USP22 USP39 VASH2 VAV3 VGLL4 VPS35L VPS8 VRK2 VWA5A WASF1 WDCP WDR5B WWOX XBP1 YWHAE ZBED4 ZBED8 ZDHHC4 ZFAND1 ZFTA ZKSCAN1 ZKSCAN4 ZKSCAN7 ZMIZ1 ZMYM3 ZNF184 ZNF189 ZNF219 ZNF22 ZNF232 ZNF248 ZNF281 ZNF423 ZNF444 ZNF470 ZNF529 ZNF606 ZNF609 ZNF629 ZNF654 ZNF671 ZNF710 ZNF835 ZSCAN26 ZSCAN31 ZSCAN9

Column: CPR-58-e70125-s001.xlsx-sheet1-Unnamed_13
Genes (101): ADAM28 AKR1C3 ALDH1A1 ANGPT1 ANKRD6 ARHGAP22 ATP9A B4GALT6 BAALC BEX3 BSPRY BTBD3 CACNB2 CCNB1IP1 CD34 CLGN CPA3 CRHBP CRYGD DDAH2 DEPTOR DNMT3B DPPA4 DPYSL3 DSG2 EFHC1 EGFL7 EHD2 ERG EXTL2 F2RL1 FANCL FBN1 FHL1 FLT3 FSTL1 GATA2 GNAI1 GUCY1A1 HACD1 HLF HMGA2 HOXA10 HOXA5 HOXA9 HSPB1 IGLL1 IL12RB2 IL18 IMPDH2 ISYNA1 ITM2C JADE3 KIT KRT18 LAPTM4B MAP7 MDK ME3 MECOM MEIS1 MEST MLLT3 MPL MYB MYCN MYH10 MYO5C NAP1L3 NDN NPDC1 NPR3 NPTX2 NREP NRIP1 NUDT11 NYNRIN PAWR PKD2 PLCB4 PLOD2 PLS3 PLSCR4 POGLUT2 PROM1 RBPMS SCHIP1 SELENOP SERPINE2 SERPING1 SH3BP4 SOCS2 SPINK2 SSBP2 SV2A TARBP1 TFPI THSD1 TNFSF4 TRIP6 TXNRD3

Column: CPR-58-e70125-s001.xlsx-sheet1-Unnamed_14
Genes (59): ADAM12 ADAMTS1 ADAMTS5 ALDH1A3 CDH11 CEMIP COL12A1 COL1A1 COL1A2 COL3A1 COL6A1 COL6A2 COL6A3 CXCL12 CYP1B1 DCN ENPP2 FGF2 FOXD1 FST GALNT5 GATA6 GLT8D2 GREM1 HAS1 HAS2 HMCN1 HOXC6 IGFBP3 IL1R1 ISLR ITGBL1 LOXL1 LUM NID2 OLFML3 PAPPA PDGFRA PDZRN3 PENK PITX2 PLPP3 POSTN PPP4R2 PRR16 PRRX1 RARRES1 SLC16A4 SNAI2 SOX9 STC2 SULF1 TAGLN THBS2 TNC TRHDE TWIST1 VGLL3 WNT5A

Column: CPR-58-e70125-s001.xlsx-sheet1-Unnamed_15
Genes (284): ABHD6 ACER3 ACTG1 AK1 AK2 AKR1C1 AKR1C2 ANKH ANKRD10 ANP32E APOE APP ARHGAP32 ARHGEF2 ARMC8 ATP5F1E ATP5ME ATP5MG BAG3 BBLN BGN BPNT2 BTF3L4 CA12 CALD1 CALM1 CBX3 CCL5 CCNL1 CDC16 CDC42SE2 CDC5L CEBPD CHN1 CLTB CLU CNEP1R1 CNOT8 CNP CNPPD1 COG6 COL6A1 COX4I1 COX6C COX7A2 CSTB CTSO CTSZ CUL3 DCTD DDR1 DDT DDX24 DDX3X DEGS1 DENND4C DERL1 DESI2 DLL1 DNM1 DNM3 DUSP7 DYNLL1 EBF1 ECHDC1 EDF1 EEF1D EHD4 EIF3K EMP1 EPB41L3 EPS15 EPS8L2 F11R FAP FAT3 FAU FGFR1OP2 FHL1 FN1 FYRD1 GABBR1 GAPDH GDI2 GLUD1 GNG2 GNPTAB GOLGA8B GPRASP1 GUCD1 GUCY1B1 HEY1 HINT1 HINT3 IDI1 IGDCC4 IL4R INHBC ITGB1 JAG1 JAK1 JMJD1C KARS1 KAT8 KIFAP3 KITLG KLF12 KLHL28 KPNB1 KRT14 KRT16 KRT17 KRT6B KRT8 LAMB3 LAMC1 LAMTOR2 LUM MAML2 MANBA MAP1LC3B MGP MMP14 MT1E MT1F MT1G MT1H MT1X MT2A NACA NASP NBPF14 NBPF15 NCBP3 NDP NDUFA11 NDUFA6 NDUFB2 NDUFS5 NEMF NFIB NID1 NKTR NOP53 NREP NSMAF P4HB PALM2AKAP2 PANK3 PCDH18 PCDHB10 PCM1 PDIA3 PERP PET100 PKP1 PNISR PPIA PRDX2 PTMA PUM2 PURB QNG1 RAB2B RABEP1 RALA RASA1 RBIS RC3H2 REXO2 RGS17 RNF146 RO60 RPL10A RPL13 RPL13A RPL15 RPL18A RPL22 RPL23A RPL24 RPL27A RPL28 RPL35A RPL36AL RPL39 RPL41 RPL7A RPL8 RPLP1 RPLP2 RPP14 RPS10 RPS12 RPS13 RPS14 RPS16 RPS18 RPS19 RPS19BP1 RPS20 RPS25 RPS29 RPS3 RPS7 RPSA RUFY3 RUSC1 S100A2 SAT1 SCAF4 SEC22B SEC61G SEC63 SELENOH SERPINA3 SERPINB5 SFPQ SHQ1 SLC24A2 SLC25A37 SLC30A7 SLC41A2 SLC7A6 SMARCA4 SNED1 SNRPE SOCS3 SOD2 SOX4 SPON1 SPTBN1 SQLE SRSF3 SRSF7 STK35 STX2 TALDO1 TBCA TCF7L2 TIA1 TICAM2 TIMM23 TIMM8B TM9SF2 TMA7 TMEM230 TMSB10 TNRC6A TPM4 TRAPPC5 TRIM27 TRIO TRPC1 TRPM7 TSC22D1 TUBA4A TUBB3 TUBB4B TUG1 TXN TXNIP UBA52 UBE2K UBL3 UBL5 UBR5 UQCR11 UQCRB URI1 VCAM1 VCAN VMP1 WASF3 WFS1 XRCC5 XRN2 YAF2 YEATS2 ZBTB1 ZCCHC9 ZDHHC6 ZKSCAN1 ZNF470
